Paper: PMC2977979
Source: Rummagene, which extracts columns of genes from supplementary tables. Genes are given as human symbols even where the study used another organism, and not in the table's order.

Column: v1.xml-Table_1-Controls
Genes (8): C6 C9 C7 C12orf57 C3 C4A C2 C5
